Paper: PMC8264871
Source: Rummagene, which extracts columns of genes from supplementary tables. Genes are given as human symbols even where the study used another organism, and not in the table's order.

Column: jitc-2021-002716.nxml--Cytokines
Caption: significant levels of IL-6, a key cytokines for Th17 cell differentiation, function, and plasticity (**table 2**)  Cytokine concentration in synovial fluidIFNγTNFαGM-CSFIL-1βIL-2IL-4IL-6IL-10IL-17AIL-21IL-22
Genes (6): IL10, IL17A, IL2, IL22, IL4, IL6
